Paper: PMC9590303
Gene lists read by software from the paper's tables and supplementary files (Rummagene). Names were converted to human gene symbols, whatever the organism studied; row order is not kept.

Column: v1.xml-Table_2-Target
Genes (9): ABL1, AKT1, CDK2, CHEK1, ERN1, LIMK2, MAPK8, PDK1, PTK2
